Paper: PMC10700221
Gene lists read by software from the paper's tables and supplementary files (Rummagene). Names were converted to human gene symbols, whatever the organism studied; row order is not kept.

Column: 428_2023_Article_3674.nxml--Mutation
Caption: To further explore the genotype of MDM**2**  Next-generation sequencing (NGS) with Oncomine™ Focus Assay identified only few copy number variations and mutations in nine cases with MDM2 amplification. In two cases, DNA quality did not allow NGS analysisERBB4None detectedARNot assessedNRASNot assessable*CTNNB1FGFR1PIK3CA*
Genes (5): AR CTNNB1 ERBB4 FGFR1 NRAS
